Paper: PMC4083568
Source: Rummagene, which extracts columns of genes from supplementary tables. Genes are given as human symbols even where the study used another organism, and not in the table's order.

Column: v1.xml-Table_2-Unnamed_1
Genes (11): PTPRF SLC29A1 LGALS3BP SOCS3 NAMPT MET ANGPTL2 PRICKLE3 SV2B UPP1 PCGF1
